Paper: PMC6405706
Gene lists read by software from the paper's tables and supplementary files (Rummagene). Names were converted to human gene symbols, whatever the organism studied; row order is not kept.

Column: JAH3-8-e009146.nxml--Tissue
Caption: activation states (increased or decreased) of the pathways affected by the DEGs, and only **2**  Log2 Fold Change Values and Predictive Activity of the Differentially Expressed Genes Significantly Involved in LXR/RXR Activation and ILK Signaling PathwaysSeptumAPODCLULY96SERPINF1ILK signalingMYL1PPP2R3ASNAI2Free wallMSR1
Genes (8): APOD, CLU, LY96, MSR1, MYL1, PPP2R3A, SERPINF1, SNAI2
